Paper: PMC5054492
Gene lists read by software from the paper's tables and supplementary files (Rummagene). Names were converted to human gene symbols, whatever the organism studied; row order is not kept.

Column: mmc3.xls-tableS1-Unnamed_2
Caption: The number of genes expressed among the 10 tissues varied from 11,891 to 16,708 (**Table S1**)  Figures S1-S7; Tables S1-S5
Genes (633): A2M, AAGAB, AARS1, ACO2, ACTB, ACTG1, ACTN4, ADD1, AFG3L2, AHSA1, AKR1A1, ALDH2, ALDOA, AMFR, ANKFY1, ANKRD52, ANXA11, ANXA5, ANXA6, AP2M1, AP2S1, AP3D1, AP3S1, AP3S2, AP4B1, APEX1, APEX2, APLP2, APP, APPL2, ARF1, ARF5, ARNT, ARPC2, ARPC4, ASXL1, ATF4, ATOX1, ATP1A1, ATP5F1B, ATP5F1D, ATP5F1E, ATP5MC2, ATP5ME, ATP5MF, ATP5MJ, ATP5PD, ATP5PO, ATP6AP1, ATP6V0C, ATP6V0D1, ATP6V1E1, ATP6V1F, B2M, BCS1L, BFAR, BGN, BIRC6, BLMH, BLOC1S1, BLVRA, BOD1, BOLA1, BRK1, BSG, C12orf57, C14orf119, C19orf53, C6orf120, CALM3, CALR, CANX, CAPNS1, CAPZB, CARD19, CCDC32, CCT3, CCT7, CD63, CD74, CD81, CDC23, CDC37, CDIPT, CDK13, CERS2, CFL1, CHCHD10, CHMP2A, CHMP7, CIRBP, CLTA, CLTB, CLU, CNOT2, CNOT8, COG5, COMMD9, COPE, COPG1, COX4I1, COX5B, COX6B1, COX7C, COX8A, CRCP, CRIP2, CRKL, CSDE1, CST3, CSTB, CTCF, CTSA, CTSB, CTSD, CTSZ, CTTN, CUTA, CWC22, CWC25, CYB5R3, CYC1, CYTH1, DAD1, DBI, DCTN2, DCTN5, DCXR, DDB1, DDT, DDX19A, DDX24, DEF8, DFFA, DHX40, DIDO1, DNAJB12, DNAJC14, DNASE2, DNPH1, DPH2, DRG2, DTD1, DYNC1I2, DYNLL2, DYNLRB1, ECH1, ECHS1, EDF1, EEF1D, EEF1G, EEF2, EID2, EIF1, EIF2S1, EIF3D, EIF3H, EIF3K, EIF3L, EIF4A1, EIF5A, ELOA, ELP3, ELP6, EMC1, EMC10, EMC3, EMC8, EMD, ENO1, EPAS1, EPHX1, ERGIC3, ETFB, EWSR1, EXOSC1, FAF2, FAU, FBL, FCF1, FDPS, FHIP2B, FIP1L1, FIS1, FKBP8, FLNA, FTH1, FTL, FTO, FTSJ1, GABARAP, GABARAPL1, GADD45B, GANAB, GAPDH, GAR1, GDI1, GDI2, GID8, GLUL, GNAI2, GNAS, GNB1, GNB2, GNPTG, GOLGB1, GPI, GPN1, GPR107, GPX1, GPX4, GRB10, GRHPR, GRINA, GSTO1, GSTP1, GTPBP4, GUK1, H1-0, HAGH, HBB, HDGF, HDLBP, HERPUD2, HGSNAT, HIGD2A, HINT2, HM13, HNRNPF, HNRNPL, HNRNPM, HNRNPUL2, HSP90AB1, HSPB1, HTRA2, IDH3B, IFI27, IFITM1, IFITM3, IGFBP7, ISY1, JAGN1, JMJD8, JOSD1, KARS1, KBTBD2, KBTBD4, KCTD20, KIDINS220, KRTCAP2, L3MBTL2, LAMP1, LAMTOR1, LAMTOR4, LAPTM4A, LARP4B, LETM1, LGALS1, LRPAP1, LTAP1, LYPLA2, MACROH2A1, MAGED2, MAOB, MAPK14, MARF1, MBD1, MCAT, MCFD2, MCM3AP, MDH2, MEA1, MED1, MED13L, MED28, MED29, METAP1, METTL26, MGST3, MIA3, MIEF1, MIF, MLF2, MPPE1, MRFAP1, MRM2, MRPL11, MRPL17, MRPL24, MRPL37, MRPL41, MRPL43, MRPL51, MRPS21, MRPS24, MT1E, MT1X, MT2A, MTCH1, MTERF4, MTRFR, MYH9, MYL6, MYL9, NABP2, NACA, NAPA, NDRG2, NDUFA11, NDUFA13, NDUFA3, NDUFB1, NDUFB11, NDUFB7, NDUFB9, NDUFS3, NDUFS5, NDUFS6, NDUFS8, NDUFV1, NEDD8, NENF, NF2, NFE2L1, NHERF2, NME1-NME2, NME2, NOP53, NSFL1C, NUCB1, NUCLEOLIN, OAZ1, OS9, OSBPL2, OSGEP, OST4, OXSR1, PABIR1, PAFAH1B2, PAK2, PARK7, PBRM1, PCBP1, PCBP2, PEBP1, PELO, PEX11B, PEX26, PFDN5, PFN1, PGAP2, PHB2, PHC2, PHF23, PI4K2A, PIGC, PINK1, PIP5K1A, PLD3, PLTP, POLE3, POLR2L, PPDPF, PPIB, PPIL2, PPP1R7, PPP1R8, PPP2R1A, PPP4R3A, PRDX1, PRDX2, PRDX5, PRDX6, PRKCSH, PRPF31, PRPF8, PRPSAP1, PRUNE1, PSAP, PSMA7, PSMB1, PSMB3, PSMB4, PSMB6, PSMB7, PSMC3, PSMC4, PSMC5, PSMD2, PSME3IP1, PTEN, PTMS, PTOV1, PTPA, PTRH2, RAB11B, RAB1B, RAB3GAP1, RAB5C, RAB7A, RABAC1, RABGGTA, RAC1, RACK1, RALY, RBM17, RBM22, RBMX2, RHOA, RHOB, RHOC, RNASE1, RNASEK, RNF121, RNF167, RNF185, RNF4, RNH1, ROMO1, RPL11, RPL12, RPL13, RPL15, RPL18, RPL19, RPL23, RPL24, RPL26, RPL27, RPL28, RPL30, RPL31, RPL35, RPL35A, RPL36, RPL36AL, RPL37A, RPL38, RPL4, RPL5, RPL8, RPLP0, RPLP1, RPLP2, RPN1, RPS11, RPS12, RPS14, RPS15, RPS16, RPS21, RPS24, RPS29, RPS3, RPS4X, RPS5, RPS6, RPS8, RPS9, RTN4, RUFY1, S100A6, SAP30BP, SAP30L, SART3, SAT1, SEC13, SEC22C, SEC63, SELENOW, SENP3, SETD2, SETX, SF1, SF3A3, SF3B2, SF3B3, SH3BGRL3, SHOC2, SIAH1, SIRT3, SLC25A11, SLC25A3, SLC27A4, SLC33A2, SLC61A1, SLC71A2, SLIRP, SMARCD1, SMC1A, SMCR8, SMIM12, SMUG1, SNRNP40, SNRPD2, SNU13, SNUPN, SNX11, SNX17, SNX19, SOD1, SPARC, SPATS2L, SPNS2, SQSTM1, SRP72, SRRM1, SRRM2, SSU72, ST7, STAU1, STIP1, STUB1, STX17, SUMF2, SUMO3, SUN2, SUPV3L1, SYNCRIP, TAF10, TAF15, TAGLN, TALDO1, TARDBP, TARS2, TATDN2, TBC1D13, TBC1D20, TBC1D22A, TBL1XR1, TCEAL4, TCF25, TENT4A, THTPA, TIAL1, TIMM22, TIMM9, TLE5, TLN1, TMBIM1, TMBIM6, TMEM131, TMEM147, TMEM18, TMEM186, TMEM205, TMEM223, TMEM256, TMEM258, TMEM42, TMEM62, TMEM87A, TMSB10, TNPO1, TNPO3, TNS2, TOMM22, TOMM6, TOMM7, TOR1A, TPI1, TPT1, TRAPPC1, TRAPPC10, TRIAP1, TRIM68, TRIR, TRMT112, TSEN15, TSN, TSPAN17, TSR2, TTC4, TUBA1B, TUBB4B, TUFM, TXN2, TXNDC15, TXNIP, UBA1, UBA52, UBB, UBC, UBE2E2, UBE2Q1, UBE3B, UBL5, UBN1, UBXN6, UCK1, UFC1, UGGT1, UQCRC1, UQCRHL, URGCP, USF2, USP10, USP34, VAT1, VCP, VEGFB, VIM, VIPAS39, VPS35L, VTI1B, WBP11, WBP2, WDR13, WDR20, WDR26, WDR33, WDR45, WDR59, WDR70, WIPI2, WTAP, XPA, YIPF1, YIPF3, YPEL2, YTHDF1, YWHAE, YWHAG, ZDHHC16, ZDHHC4, ZMAT2, ZNF22, ZNF3, ZNF326, ZNF410, ZNF672, ZNF691, ZSWIM8

Column: mmc2.xls-646_genes-TBL1XR1
Caption: The number of genes expressed among the 10 tissues varied from 11,891 to 16,708 (**Table S1**)  Figures S1-S7; Tables S1-S5
Genes (632): A2M, AAGAB, AARS1, ACO2, ACTB, ACTG1, ACTN4, ADD1, AFG3L2, AHSA1, AKR1A1, ALDH2, ALDOA, AMFR, ANKFY1, ANKRD52, ANXA11, ANXA5, ANXA6, AP2M1, AP2S1, AP3D1, AP3S1, AP3S2, AP4B1, APEX1, APEX2, APLP2, APP, APPL2, ARF1, ARF5, ARNT, ARPC2, ARPC4, ASXL1, ATF4, ATOX1, ATP1A1, ATP5F1B, ATP5F1D, ATP5F1E, ATP5MC2, ATP5ME, ATP5MF, ATP5MJ, ATP5PD, ATP5PO, ATP6AP1, ATP6V0C, ATP6V0D1, ATP6V1E1, ATP6V1F, B2M, BCS1L, BFAR, BGN, BIRC6, BLMH, BLOC1S1, BLVRA, BOD1, BOLA1, BRK1, BSG, C12orf57, C14orf119, C19orf53, C6orf120, CALM3, CALR, CANX, CAPNS1, CAPZB, CARD19, CCDC32, CCT3, CCT7, CD63, CD74, CD81, CDC23, CDC37, CDIPT, CDK13, CERS2, CFL1, CHCHD10, CHMP2A, CHMP7, CIRBP, CLTA, CLTB, CLU, CNOT2, CNOT8, COG5, COMMD9, COPE, COPG1, COX4I1, COX5B, COX6B1, COX7C, COX8A, CRCP, CRIP2, CRKL, CSDE1, CST3, CSTB, CTCF, CTSA, CTSB, CTSD, CTSZ, CTTN, CUTA, CWC22, CWC25, CYB5R3, CYC1, CYTH1, DAD1, DBI, DCTN2, DCTN5, DCXR, DDB1, DDT, DDX19A, DDX24, DEF8, DFFA, DHX40, DIDO1, DNAJB12, DNAJC14, DNASE2, DNPH1, DPH2, DRG2, DTD1, DYNC1I2, DYNLL2, DYNLRB1, ECH1, ECHS1, EDF1, EEF1D, EEF1G, EEF2, EID2, EIF1, EIF2S1, EIF3D, EIF3H, EIF3K, EIF3L, EIF4A1, EIF5A, ELOA, ELP3, ELP6, EMC1, EMC10, EMC3, EMC8, EMD, ENO1, EPAS1, EPHX1, ERGIC3, ETFB, EWSR1, EXOSC1, FAF2, FAU, FBL, FCF1, FDPS, FHIP2B, FIP1L1, FIS1, FKBP8, FLNA, FTH1, FTL, FTO, FTSJ1, GABARAP, GABARAPL1, GADD45B, GANAB, GAPDH, GAR1, GDI1, GDI2, GID8, GLUL, GNAI2, GNAS, GNB1, GNB2, GNPTG, GOLGB1, GPI, GPN1, GPR107, GPX1, GPX4, GRB10, GRHPR, GRINA, GSTO1, GSTP1, GTPBP4, GUK1, H1-0, HAGH, HBB, HDGF, HDLBP, HERPUD2, HGSNAT, HIGD2A, HINT2, HM13, HNRNPF, HNRNPL, HNRNPM, HNRNPUL2, HSP90AB1, HSPB1, HTRA2, IDH3B, IFI27, IFITM1, IFITM3, IGFBP7, ISY1, JAGN1, JMJD8, JOSD1, KARS1, KBTBD2, KBTBD4, KCTD20, KIDINS220, KRTCAP2, L3MBTL2, LAMP1, LAMTOR1, LAMTOR4, LAPTM4A, LARP4B, LETM1, LGALS1, LRPAP1, LTAP1, LYPLA2, MACROH2A1, MAGED2, MAOB, MAPK14, MARF1, MBD1, MCAT, MCFD2, MCM3AP, MDH2, MEA1, MED1, MED13L, MED28, MED29, METAP1, METTL26, MGST3, MIA3, MIEF1, MIF, MLF2, MPPE1, MRFAP1, MRM2, MRPL11, MRPL17, MRPL24, MRPL37, MRPL41, MRPL43, MRPL51, MRPS21, MRPS24, MT1E, MT1X, MT2A, MTCH1, MTERF4, MTRFR, MYH9, MYL6, MYL9, NABP2, NACA, NAPA, NDRG2, NDUFA11, NDUFA13, NDUFA3, NDUFB1, NDUFB11, NDUFB7, NDUFB9, NDUFS3, NDUFS5, NDUFS6, NDUFS8, NDUFV1, NEDD8, NENF, NF2, NFE2L1, NHERF2, NME1-NME2, NME2, NOP53, NSFL1C, NUCB1, NUCLEOLIN, OAZ1, OS9, OSBPL2, OSGEP, OST4, OXSR1, PABIR1, PAFAH1B2, PAK2, PARK7, PBRM1, PCBP1, PCBP2, PEBP1, PELO, PEX11B, PEX26, PFDN5, PFN1, PGAP2, PHB2, PHC2, PHF23, PI4K2A, PIGC, PINK1, PIP5K1A, PLD3, PLTP, POLE3, POLR2L, PPDPF, PPIB, PPIL2, PPP1R7, PPP1R8, PPP2R1A, PPP4R3A, PRDX1, PRDX2, PRDX5, PRDX6, PRKCSH, PRPF31, PRPF8, PRPSAP1, PRUNE1, PSAP, PSMA7, PSMB1, PSMB3, PSMB4, PSMB6, PSMB7, PSMC3, PSMC4, PSMC5, PSMD2, PSME3IP1, PTEN, PTMS, PTOV1, PTPA, PTRH2, RAB11B, RAB1B, RAB3GAP1, RAB5C, RAB7A, RABAC1, RABGGTA, RAC1, RACK1, RALY, RBM17, RBM22, RBMX2, RHOA, RHOB, RHOC, RNASE1, RNASEK, RNF121, RNF167, RNF185, RNF4, RNH1, ROMO1, RPL11, RPL12, RPL13, RPL15, RPL18, RPL19, RPL23, RPL24, RPL26, RPL27, RPL28, RPL30, RPL31, RPL35, RPL35A, RPL36, RPL36AL, RPL37A, RPL38, RPL4, RPL5, RPL8, RPLP0, RPLP1, RPLP2, RPN1, RPS11, RPS12, RPS14, RPS15, RPS16, RPS21, RPS24, RPS29, RPS3, RPS4X, RPS5, RPS6, RPS8, RPS9, RTN4, RUFY1, S100A6, SAP30BP, SAP30L, SART3, SAT1, SEC13, SEC22C, SEC63, SELENOW, SENP3, SETD2, SETX, SF1, SF3A3, SF3B2, SF3B3, SH3BGRL3, SHOC2, SIAH1, SIRT3, SLC25A11, SLC25A3, SLC27A4, SLC33A2, SLC61A1, SLC71A2, SLIRP, SMARCD1, SMC1A, SMCR8, SMIM12, SMUG1, SNRNP40, SNRPD2, SNU13, SNUPN, SNX11, SNX17, SNX19, SOD1, SPARC, SPATS2L, SPNS2, SQSTM1, SRP72, SRRM1, SRRM2, SSU72, ST7, STAU1, STIP1, STUB1, STX17, SUMF2, SUMO3, SUN2, SUPV3L1, SYNCRIP, TAF10, TAF15, TAGLN, TALDO1, TARDBP, TARS2, TATDN2, TBC1D13, TBC1D20, TBC1D22A, TCEAL4, TCF25, TENT4A, THTPA, TIAL1, TIMM22, TIMM9, TLE5, TLN1, TMBIM1, TMBIM6, TMEM131, TMEM147, TMEM18, TMEM186, TMEM205, TMEM223, TMEM256, TMEM258, TMEM42, TMEM62, TMEM87A, TMSB10, TNPO1, TNPO3, TNS2, TOMM22, TOMM6, TOMM7, TOR1A, TPI1, TPT1, TRAPPC1, TRAPPC10, TRIAP1, TRIM68, TRIR, TRMT112, TSEN15, TSN, TSPAN17, TSR2, TTC4, TUBA1B, TUBB4B, TUFM, TXN2, TXNDC15, TXNIP, UBA1, UBA52, UBB, UBC, UBE2E2, UBE2Q1, UBE3B, UBL5, UBN1, UBXN6, UCK1, UFC1, UGGT1, UQCRC1, UQCRHL, URGCP, USF2, USP10, USP34, VAT1, VCP, VEGFB, VIM, VIPAS39, VPS35L, VTI1B, WBP11, WBP2, WDR13, WDR20, WDR26, WDR33, WDR45, WDR59, WDR70, WIPI2, WTAP, XPA, YIPF1, YIPF3, YPEL2, YTHDF1, YWHAE, YWHAG, ZDHHC16, ZDHHC4, ZMAT2, ZNF22, ZNF3, ZNF326, ZNF410, ZNF672, ZNF691, ZSWIM8
